Paper: PMC10175305
Source: Rummagene, which extracts columns of genes from supplementary tables. Genes are given as human symbols even where the study used another organism, and not in the table's order.

Column: 41467_2023_38266_MOESM7_ESM.xlsx-Fig_S1-Fig_S1; 41467_2023_38266_MOESM7_ESM.xlsx-Fig_S6-Fig_S6
Genes (20): TERT, STAT3, MYC, CDK1, PGK1, TNF, RPL13A, MTOR, PTGS2, MET, AP3D1, ETS1, CTNNB1, EGFR, FOS, PCNA, JUN, EGR1, DPH3, ALB
